Paper: PMC6414167
Gene lists read by software from the paper's tables and supplementary files (Rummagene). Names were converted to human gene symbols, whatever the organism studied; row order is not kept.

Column: ijmm-43-04-1643.nxml--A_Upregulated; ijmm-43-04-1643.nxml--A_Upregulated_genes
Caption: with IPF and controls in at least one dataset. The results are summarized in **Table IV**  Gene Expression Omnibus verification of 42 dysregulated genes in IPF fibroblastsGenesUp-/DownregulationHSPA12BNTMPAX8MKI67POSTNMYO1CLINC01529COL1A2CCNL1ATP2B4ANP32BPKMYT1GAB2GPM6BTDGHSPA8CD248LINC00847ANKRD18EPCNN3MESDIQGAP1LINC01291B, Downregulated genesTYW1COL4A1AKAP12ITPRID2PRKAR1BINKA2AKAP2GPR17FAM151AUXT-AS1IL17RCSPDYE6MED31FEM1BNCLPTX3OR7E12PSPON1COL4A2
Genes (36): PALM2AKAP2, SPDYE6, PKMYT1, HSPA8, COL4A1, MESD, CD248, PAX8, GAB2, CCNL1, ANP32B, PTX3, GPM6B, FEM1B, GPR17, FAM151A, ATP2B4, COL1A2, TDG, NUCLEOLIN, NTM, INKA2, IL17RC, MYO1C, TYW1, COL4A2, IQGAP1, HSPA12B, ITPRID2, POSTN, MKI67, CNN3, AKAP12, PRKAR1B, SPON1, MED31
